Paper: PMC9730885
Gene lists read by software from the paper's tables and supplementary files (Rummagene). Names were converted to human gene symbols, whatever the organism studied; row order is not kept.

Column: Table2.xlsx-Table_S2-Table_S2_21_hub_genes_regulating_KEGG_pathway
Caption: Click here for additional data file
Genes (21): GABBR2, WNT10B, ATP6V1C1, SV2B, STAR, HDAC1, PPP2CA, ATP1A3, DLG3, NCEH1, PRKCB, CALM3, PAK3, GRIA4, MAP2K4, AP3B2, CHRM1, ITPR1, ATP2B1, ADCY1, ATP6V1G2

Column: Table1.xlsx-Table_S1-Table_S1_Hub_genes
Caption: Click here for additional data file
Genes (300): CHRM3, ELAVL3, PPP2CA, INA, SPRYD3, CLSTN3, RSPO2, C15orf61, ST8SIA3, FXYD6, RASL11B, PCLO, PAK3, KCND2, P4HTM, HSPB3, UCHL1, INPP4A, RHEBL1, PIN1, ANKH, VSTM2L, KCNC2, NMNAT2, STXBP5, CLSTN1, LTBP4, SMAP2, TSPYL4, LDOC1, BCAP29, SH2D5, SYNJ1, ARHGEF3, NCDN, GLS, GNG3, SNX10, SLITRK3, SLITRK5, UBE2E2, LZTFL1, SYT16, ADRA1B, FHL2, TAGLN3, NDUFS5, NRGN, RNF41, NKRF, SCN2A, WASF1, CCKBR, NEFL, MFAP5, GABRG2, MYT1L, GLT1D1, GPD1L, SERPINB6, TSPYL1, TMEM130, TF, ITPR1, PCDH8, ENTPD3, CD200, LRRC4C, KCNS1, ANKRD34A, PGBD5, CALB1, MEF2C, MLLT11, NDRG4, GPRASP1, GABBR2, MAP2K4, CAP2, CHN1, CDK5, OXR1, IPCEF1, TUBA8, GPR158, UBE2V2, SULT4A1, ATL1, SLITRK1, CDKN2D, FKBP1B, FRMPD4, REEP1, ARL4C, STAR, HTR5A, NUDT11, AP3B2, RAB6B, PKNOX2, MYH10, FGF12, NAP1L5, SGTB, KRT222, NRXN1, ATXN7L3, REPS2, PRKCB, LRRC8B, CSRNP3, HS6ST2, PDP1, CNP, GRIA4, CAMK1G, LHFPL4, PCSK2, TRIM36, XTBD1, STAU2, STMN2, FGF14, UBE2T, SEZ6L2, RAB27B, LRRTM4, DACH2, AMPH, OPCML, KCNMB1, SYT13, SLC25A14, NETO2, NGEF, CHAF1B, MAP1A, GLS2, NSF, ELMOD1, SLITRK4, UBE2QL1, NCEH1, CCK, CEP41, RGS7, SCAI, PLK2, NECAB1, SPRYD7, KCNJ6, ENC1, PABPC1L2A, HPRT1, BASP1, MAP7D2, PARM1, ATCAY, SNAP25, CHRNB2, ATP1A3, NAP1L2, PLD3, ATRNL1, SCG5, HERC1, UNC13A, NLK, ADCY1, FAM3C, INSM1, SLC4A10, MMP28, BEX5, SYP, SMIM43, C2orf80, SLC32A1, SCG2, MBOAT7, PHYHIP, SNAP91, TANC2, R3HDM1, KCNV1, HLF, VSTM2A, GABRA1, SH3GL2, KCTD1, RBFOX2, CALM3, SYNGR3, CACNG3, ACOT7, RPRML, PACSIN1, GPRASP2, ARPP21, GNG2, LNX1, NAPB, PRKAR2B, HMBOX1, SIDT1, PLIN3, MAVS, ASPHD2, ATP2B1, STXBP1, KCNIP4, VSNL1, BNIP2, ABCG4, LONRF2, YWHAB, JAZF1, SLC9A6, CDK5R1, WDR7, ADAM23, C1orf216, LMO4, ARMC9, GDAP1L1, SLC25A12, KCNMA1, PNCK, HDAC1, SUN5, XK, SMO, SV2B, DLGAP2, HSPA12A, YWHAH, TOLLIP, TTC22, YWHAG, PREPL, TMEM59L, SYT4, SLC7A14, ATP6V1C1, DLG3, ELAVL4, SYN1, MAL2, TUFT1, DOC2A, CADPS, GABRA4, OXT, DMRTC1, CBLN4, SLC30A3, NRXN3, MZT1, RFK, ATP6V1G2, GDA, PNMA5, NELL2, ENO2, CHRM1, EPHX4, C11orf87, MSN, SYN2, PPP3R1, TMEM144, MYEOV, OSCP1, DUSP26, GABRB2, STOX2, SPINT2, RNPEPL1, ABHD14A, THY1, GOT2, PDE1B, TMEM235, CYFIP2, ELOVL4, PPP1R14C, FBXO16, DNAJC6, BEX1, MAGEL2, KIAA0513, PREP, CRYM, SVOP, CREG2, RNF175, NDFIP2, C3orf80, GAP43, WNT10B
